Gene lists read by software from the paper's tables and supplementary files (Rummagene). Names were converted to human gene symbols, whatever the organism studied; row order is not kept.

Genes (8): AARS2 B4GALT7 CACNA1A EEF1A2 HPRT1 KIF1A STXBP1 TCF4
Column: 12920_2020_Article_726.nxml--Gene
Caption: or related neurodevelopmental disorders. We identified 11 predicted pathogenic variants in 8/95 patients (Table **2**)  Pathogenic or likely pathogenic mutations identified by medical exome sequencingHPRT1AARS2EEF1A2TCF4KIF1ACACNA1ASTXBP1B4GALT7

Genes (493): ABCA1 ABCB6 ABCD3 ABO ACAN ACO2 ACSF3 ACTN1 ADAM10 ADAM22 ADAMTSL4 ADD1 ADH1C ADSL AGBL1 AGT AICDA AK2 AKT2 ALDH3A2 ALG10 ALG8 ALPL AMER1 AMT ANKH ANO5 AP1S2 AP4M1 APOA2 APOL4 AQP3 ARHGAP31 ARID1B ARMC9 ART4 ASIP ASPNAT ASPSCR1 ATF6 ATOH7 ATP2B3 ATP6V1A ATPAF2 ATXN8 AVPR2 B3GLCT BAG3 BBS12 BCHE BCL6 BFSP1 BLK BMP1 BMS1 BRDT BTD C19orf12 C1S C4B C9orf72 CACNA1A CACNA2D4 CALR CAPN3 CASP10 CATSPER1 CC2D1A CCDC22 CCDC88A CCND2 CD209 CD3E CD59 CDC14A CDH15 CDK5RAP2 CDT1 CEP104 CEP55 CETP CFH CHAMP1 CHD7 CHMP1A CHRNA2 CHRNG CIC CKAP2L CLCNKB CLIC2 CLPB CNGA3 CNTN2 COG1 COL11A1 COL25A1 COL4A4 COL7A1 COMP COQ8A COX20 CPAMD8 CPT2 CREB1 CRPPA CRY1 CRYBB3 CSF2RB CSTB CTNNA1 CTSC CWC27 CYB5R3 CYP11B1 CYP26C1 CYP2D6 DAB1 DCAF17 DCTN1 DDOST DEAF1 DGKE DIP2B DLD DLX4 DNAAF1 DNAI1 DNAJC3 DNM1L DOCK8 DPM2 DRD3 DSG4 DUOXA2 DYRK1A ECEL1 EDN3 EFHC1 EHBP1 EIF2B4 ELAVL4 ELP4 ENG EPB41 EPHX1 EPX ERCC4 ERLIN2 ETFA EXOSC2 EYA4 F2 FAH FANCG FASLG FBP1 FCGR2C FEZF1 FGF14 FGF9 FIBP FLAD1 FLT3 FN1 FOXG1 FRAS1 FSCN2 FUCA1 FXYD2 GAA GABRD GALNT12 GATA1 GATM GCKR GDF10 GDI1 GFPT1 GHSR GJA5 GK GLI3 GLUD2 GNA12 GNAT1 GNPAT GOT1 GPD1 GPR143 GPX4 GRID2 GRM1 GSS GUCY1A1 GYPC HACE1 HARS2 HCFC1 HELLS HFE HINT1 HLA-C HMGA1 HNF1A HNRNPK HOXA2 HPS3 HS6ST1 HSF4 HTR2A IARS1 IDH2 IFNAR2 IFT27 IGF1 IGHMBP2 IKZF1 IL17F IL21R IL6R IMPG2 INSR IRF1 IRGM ITGAM ITPA JAGN1 KALRN KATNIP KBTBD13 KCNE1 KCNJ13 KCNMA1 KCNT1 KDM5C KIF1B KIF5C KL KLHL24 KLLN KPTN KRT14 KRT5 KRT81 L2HGDH LAMB3 LARS2 LDB3 LEPR LHCGR LIMS2 LIPT1 LMNA LONP1 LPL LRP2 LRRC8A LTBP4 LZTR1 MAFB MALT1 MAP3K1 MAPT MATR3 MC2R MCM2 MED13L MEGF8 METTL13 MFSD8 MID2 MLH3 MMADHC MMP20 MOCS1 MPI MRAP2 MRPS7 MSMB MSTO1 MTMR14 MTTP MVK MYH11 MYL2 MYO1E MYOT NAGA NCF4 NDUFA1 NDUFAF2 NDUFS1 NDUFV2 NEK1 NEXN NFKBIA NHP2 NKX2-1 NLRP1 NNT NONO NPC1 NPM1 NQO2 NR3C2 NSD3 NT5E NUMA1 NYX OFD1 OPHN1 ORC4 OTOF P2RX2 PADI3 PAM16 PAX3 PC PCK2 PDCD10 PDE6D PDHA1 PDSS2 PET100 PEX19 PFN1 PGR PHKA1 PI4KA PIGH PIGW PIKFYVE PKD1 PLA2G5 PLCB1 PLEC PLOD1 PMPCA PNPLA1 POF1B POLG2 POMGNT1 POR PPARG PPP1R17 PQBP1 PRDX1 PRKACG PRKDC PRODH PRPF31 PRRX1 PSEN1 PSMD12 PTF1A PTPN11 PTPRQ PUS1 RAB33B RAD50 RAG2 RASA1 RBCK1 RBP3 RDX RERE RFX6 RHBDF2 RIPOR2 RNASEH2A RNF139 RP1 RPIA RPL5 RPS27 RSPH1 RTEL1 RUSC2 SACK1H SALL2 SARS2 SCARB2 SCN2B SCNN1A SDC3 SDR9C7 SEMA3A SERPINA1 SERPINE1 SETD2 SFTPC SGPL1 SHANK2 SIAE SIX3 SLC12A1 SLC16A2 SLC19A3 SLC22A4 SLC25A15 SLC25A38 SLC26A8 SLC30A2 SLC35A2 SLC39A14 SLC45A2 SLC5A1 SLC6A2 SLC7A7 SLCO1B3 SMAD4 SMARCB1 SMIM1 SNAI2 SNRPE SOHLH1 SOX11 SP7 SPEG SPR SPTBN2 SRD5A3 ST14 STAT1 STING1 STK11 STT3A SUCLA2 SUN5 SYNE2 TAB2 TAF15 TAP1 TAT TBCE TBX19 TBXA2R TCIRG1 TCTN3 TECR TERT TFAP2B TGFB2 TGM5 THPO TIMP3 TLR1 TMCO1 TMEM43 TMPRSS6 TNFRSF13B TNNI2 TOE1 TPCN2 TPO TRAIP TREM2 TRIM44 TRMT10A TRPM1 TSC2 TSHR TTC19 TTN TUBB TUBB8 TWIST2 TYROBP UBE3B UCP3 UNC13D UQCC3 USF1 USP8 VAPB VDR VMA21 VPS37A WAC WDPCP WDR45B WHRN WNT3 WWOX XPNPEP2 XYLT2 ZAP70 ZDHHC15 ZFPM2 ZMYND11 ZNF469 ZP3
Column: 12920_2020_726_MOESM2_ESM.docx-0-A2M
Caption: peripheral blood by using QIAamp DNA Mini Kit (QIAGEN). DNA was quantified with Nanodrop **2**  Additional file 2: Supplemental Data Table S2. Gene list of Medical exome sequencing

Genes (490): ABCA12 ABCB7 ABCD4 ACACA ACAT1 ACOX1 ACSL4 ACTN2 ADAM9 ADAR ADD3 ADIPOQ ADSS1 AGBL5 AGTR1 AIFM1 AK7 AKT3 ALDH4A1 ALG11 ALG9 ALS2 AMH AMTN ANKLE2 ANO6 AP1S3 AP4S1 APOA5 AQP5 ARHGDIA ARID2 ARMS2 ARV1 ASL ASS1 ATG16L1 ATP13A2 ATP2C1 ATP6V1B1 ATR AXIN1 B4GALNT1 BANF1 BBS2 BCKDHA BCL9 BFSP2 BHLHE40 BLM BMP15 BOLA3 BRF1 BTK C1GALT1C1 C2 C5 CA12 CACNA1B CACNB2 CALR3 CAPN5 CASP14 CAV1 CC2D2A CCDC28B CCDC88C CCNO CD244 CD3G CD79A CDC42 CDH23 CDK6 CEACAM16 CEP120 CEP57 CFAP43 CFHR1 CHAT CHD8 CHMP2B CHRNA3 CHST14 CIDEC CLCF1 CLDN1 CLIC5 CLPP CNGB1 CNTNAP1 COA8 COG2 COL11A2 COL27A1 COL4A5 COL8A2 COMT COQ8B COX4I2 CPLANE1 CR1 CREBBP CRIPTO CRYAA CRYGB CSAD CSF3R CTBP1 CTNNA3 CTSD CWF19L1 CYBA CYP11B2 CYP27A1 CYP2R1 DACT1 DCAF8 DCX DDR2 DGUOK DHTKD1 DLEC1 DLX5 DNAAF2 DNAI2 DNAJC5 DNM2 DOK7 DPM3 DRD4 DSP DUSP6 DYNC2I1 DYRK1B ECHS1 EDNRA EFL1 EHHADH EIF2B5 ELMO2 EMC1 ENO1 EPB41L1 EPHX2 ERAL1 ERCC5 ERMAP ETFB EXOSC3 EYS F5 FAM111A FAN1 FANCI FASTKD2 FBXL4 FCGR3A FFAR4 FGF16 FGFR1 FIG4 FLCN FLT4 FOLR1 FOXI1 FREM1 FSHB FUS FYB1 GAB1 GABRG2 GALNT3 GATA2 GBA1 GCLC GDF11 GDNF GGCX GJA8 GLA GLIS2 GLUL GNAI2 GNAT2 GNPTAB GP1BA GPD1L GPR179 GREB1L GRIK2 GRM6 GSTZ1 GUCY2C GYS1 HADH HAX1 HCN1 HEPACAM HIP1 HJV HLA-DQA1 HMGA2 HNF1B HNRNPU HOXB1 HPS4 HSD11B1 HSPA9 HTRA1 IARS2 IDH3B IFNG IFT43 IGF1R IL10 IL17RA IL23R IL7R INF2 INTU IRF2BP2 IRS1 ITCH ITGB2 ITPKC JAK2 KANK1 KCNA1 KCNE2 KCNJ18 KCNMB1 KCNT2 KDM6A KIAA0586 KIF7 KIFBP KLC2 KLHL3 KMT2A KRAS KRT16 KRT6A KRT83 LAGE3 LAMC2 LAS1L LDHA LEPROT LHFPL5 LINS1 LIPT2 LMNB1 LPP LRP4 LRRK2 LTC4S LZTS1 MAG MAMLD1 MAP3K20 MAX MC3R MCM4 MED17 MEIOB METTL23 MGAT2 MIF MITF MLLT10 MMD2 MMP21 MOCS2 MPIG6B MRE11 MRTO4 MSMO1 MSX1 MTMR2 MUC1 MXI1 MYH14 MYL3 MYO3A MYOZ2 NAGLU NAXE NBPF20 NCR3 NDUFA10 NDUFAF3 NDUFS2 NEB NEK2 NF1 NHS NKX2-5 NLRP12 NOBOX NOP10 NPC1L1 NPPA NR0B1 NR4A3 NSDHL NTF4 NUP107 OAT OGDH OPLAH ORC6 OTOG P2RY12 PADI4 PANK2 PAX4 PCLO PDE10A PDE6G PDHB PDX1 PEX1 PEX2 PGAM2 PHB1 PHKA2 PIBF1 PIGL PIGY PINK1 PKD1L1 PLA2G6 PLCB4 PLEKHG2 PLOD2 PMPCB PNPLA2 POFUT1 POLH POMGNT2 PORCN PPARGC1B PPP1R3A PRCC PREPL PRKAG2 PRKG1 PROK2 PRPF4 PRSS1 PSEN2 PSPH PTGDR PTPN12 PTPRU PUS3 QDPR RAB39B RAD51 RAI1 RASGRP2 RBM10 RBP4 RECQL4 REST RFXANK RHCE RIPPLY2 RNASEH2B RNF168 ROBO2 RP1L1 RPL10 RPS10 RPS28 RSPH3 RTN2 RXYLT1 SALL4 SASS6 SCARF2 SCN3A SCNN1B SDCCAG8 SEC23A SEMA3E SERPINA6 SERPINF1 SETD5 SFXN4 SGSH SHANK3 SIGMAR1 SIX5 SLC12A3 SLC17A3 SLC1A1 SLC22A5 SLC25A19 SLC25A4 SLC27A4 SLC30A8 SLC35A3 SLC39A4 SLC46A1 SLC49A4 SLC5A2 SLC6A20 SLC7A9 SLCO2A1 SMAD6 SMARCD2 SMN1 SNAP25 SNRPN SON SOX17 SPAG1 SPG11 SPRED1 SPTBN4 SRGAP1 ST3GAL3 STAT2 STK4 STT3B SUCLG1 SUOX SYNE4 TAC3 TAF2 TAP2 TBCK TBX20 TBXAS1 TCL1A TECRL TET2 TFE3 TGFB3 TGM6 THRA TINF2 TLR2 TMEM106B TMEM67 TMTC3 TNFRSF13C TNNI3 TOPORS TPH2 TPP1 TRAPPC11 TREX1 TRIO TRMT10C TRPM4 TSEN15 TSHZ1 TTC21B TTPA TUBB1 TUBG1 TWNK TYRP1 UBIAD1 UFM1 UNC45B UQCRB USH1C USP9X VARS1 VEGFA VMA12 VPS11 VPS45 WARS1 WDR11 WIPF1 WNT4 XBP1 XPNPEP3 YAP1 ZBTB16 ZDHHC9 ZFYVE26 ZMYND15 ZNF513 ZSWIM6
Column: 12920_2020_726_MOESM2_ESM.docx-0-A4GALT
Caption: peripheral blood by using QIAamp DNA Mini Kit (QIAGEN). DNA was quantified with Nanodrop **2**  Additional file 2: Supplemental Data Table S2. Gene list of Medical exome sequencing

Genes (495): ABCA3 ABCC11 ABCG2 ACAD8 ACAT2 ACOX2 ACTA1 ACTN3 ADAMTS10 ADAT3 ADGRE2 ADK AEBP1 AGK AGXT AIMP1 AKAP10 ALAD ALDH5A1 ALG12 ALK ALX1 AMHR2 ANG ANKRD11 ANOS1 AP2S1 AP5Z1 APOB APP AQP7 ARHGEF10 ARL13B ARNT2 ARX ASNS ASXL1 ATG5 ATP1A2 ATP5F1A ATP6V1B2 ATRX AUH AXIN2 B4GALT1 BAP1 BBS4 BCKDHB BCO1 BGN BLNK BMP2 BPGM BRIP1 BTNL2 C1QA C6 CA2 CACNA1C CACNB4 CAMK2A CARD11 CASP8 CAV3 CCBE1 CCDC39 CCL11 CCN6 CCR5 CD247 CD4 CD79B CDC45 CDH3 CDKL5 CEBPA CEP135 CEP43 CEP63 CFAP410 CFAP44 CFHR3 CHCHD10 CHEK2 CHMP4B CHRNA4 CHST3 CIITA CLCN1 CLDN10 CLMP CLPX CNGB3 CNTNAP2 COG4 COL12A1 COL2A1 COL4A6 COL9A1 COPA COQ9 COX6A1 CPLX1 CR2 CRELD1 CRYAB CRYGC CSNK1D CTC1 CTNNB1 CTSF CX3CR1 CYBB CYP17A1 CYP27B1 CYP2U1 DAG1 DCC DCXR DDRGK1 DEK DHCR24 DHX30 DIS3L2 DMD DNAAF3 DNAAF6 DNAJB13 DNAJC6 DNMT1 DOLK DPP6 DRD5 DSPP DVL1 DYSF ECM1 EDNRB EFNB1 EHMT1 EIF2S3 ELMOD3 EMD ENO3 EPB42 EPM2A ERBB2 ERCC6 ERMARD ETFDH EXOSC8 EZH2 F7 FAM111B FANCA FANCL FAT2 FBXO31 FCN3 FGA FGF17 FIGLA FLG FLVCR1 FOXC1 FOXL2 FREM2 FSHR FUT1 FYCO1 GABBR2 GAD1 GALT GATA3 GBA2 GCLM GDF2 GEMIN4 GGT1 GIGYF2 GJB1 GLB1 GLIS3 GLYCTK GNAI3 GNB1 GNPTG GP1BB GPD2 GPR68 GREM2 GRIN1 GRN GTF2E2 GUCY2D GYS2 H1-4 HADHA HBA1 HCN4 HERC1 HFM1 HLA-DQB1 HMGB3 HNF4A HNRNPA2B1 HOXC13 HPCA HPS5 HSD11B2 HSPB1 HTRA2 IBA57 IDS IFNGR1 IFT52 IGF2 IGLL1 IL10RA IL17RC IL2RA ILDR1 ING1 INVS IRF3 IRS2 ITGA2 ITGB3 ITPR1 JAK3 KANK2 KCNA2 KCNE3 KCNJ2 KCNN4 KCNV2 KDR KIAA0753 KIF1C KIR3DL1 KLF1 KLHL40 KMT2B KREMEN1 KRT17 KRT6B KRT85 LAMA1 LAMC3 LAT LDHB LFNG LHX3 LIPA LITAF LMNB2 LOX LRAT LRP5 LRSAM1 LYL1 MAB21L2 MAGED2 MAN1B1 MAP3K7 MARS2 MB MC4R MCM5 MDH2 MED23 MEIS2 MFAP5 MGME1 MIP MKKS MLLT11 MME MMP23B MOG MPL MRPL3 MS4A1 MSN MSX2 MTNR1B MUC5B MYBPC1 MYH2 MYL4 MYO5A MYPN NAGS NBAS NCSTN NDUFA11 NDUFAF4 NDUFS3 NECAP1 NEK8 NF2 NFKBIL1 NKX2-6 NLRP3 NOD2 NOP56 NPC2 NPR2 NR0B2 NR5A1 NSMCE2 NTHL1 NUP155 OBSL1 ODAD4 OGG1 OPN1LW OSBPL2 OTOGL P3H1 PADI6 PAPSS2 PAX5 PCBD1 PCNA PDE11A PDE6H PDHX PDYN PEX10 PEX26 PGAP1 PHC1 PHKB PICALM PIGM PIP5K1C PKD2 PLA2G7 PLCD1 PLEKHG5 PLOD3 PMS2 PNPLA6 POGLUT1 POLR1A POMK POT1 PPIB PPP2R1A PRCD PRF1 PRKAR1A PRKN PROKR2 PRPF6 PRSS12 PSENEN PSTPIP1 PTGER2 PTPN14 PTPRZ1 PXDN QRICH1 RAB3GAP1 RAD51C RANBP2 RASSF1 RBM12 RBPJ REEP1 RET RFXAP RHD RIT1 RNASEH2C RNF170 ROBO3 RP2 RPL11 RPS14 RPS29 RSPH4A RTN4IP1 RYR1 SAMD9 SATB2 SCGB3A2 SCN3B SCNN1G SDHA SEC23B SEMA4A SERPINA7 SERPINF2 SETX SGCA SH2B3 SHH SIK1 SIX6 SLC12A5 SLC17A5 SLC1A2 SLC24A1 SLC25A20 SLC25A46 SLC29A3 SLC30A9 SLC35C1 SLC39A5 SLC4A1 SLC5A5 SLC6A3 SLC9A1 SLFN14 SMAD7 SMARCE1 SMN2 SNAP29 SNTA1 SORD SOX18 SPARC SPART SPRTN SPTLC1 SRP72 ST3GAL5 STAT3 STN1 STUB1 SUFU SURF1 SYNGAP1 TACO1 TAF4B TAPBP TBC1D20 TBK1 TBX21 TCAP TCL1B TDO2 TECTA TEX11 TFG TGFBI TH THRB TIRAP TLR3 TMEM107 TMEM216 TMEM70 TNC TNFRSF1A TNNI3K TOR1A TPI1 TPRKB TRAPPC12 TRH TRIOBP TRMT5 TRPM6 TSEN2 TSPAN12 TTR TUBB2A TUBGCP4 TXN2 UBA1 UBQLN2 UFSP2 UNC80 UQCRC2 USH1G USP9Y VARS2 VEGFC VPS13A VPS53 WARS2 WDR19 WDR62 WNT5A XDH XPR1 YARS1 ZBTB18 ZEB1 ZFYVE27 ZNF141 ZNF644
Column: 12920_2020_726_MOESM2_ESM.docx-0-AAAS
Caption: peripheral blood by using QIAamp DNA Mini Kit (QIAGEN). DNA was quantified with Nanodrop **2**  Additional file 2: Supplemental Data Table S2. Gene list of Medical exome sequencing

Genes (494): ABCA4 ABCC2 ABCG5 ACAD9 ACD ACP2 ACTA2 ACTN4 ADAMTS13 ADCY1 ADGRG1 ADNP AFF2 AGL AGXT2 AIMP2 AKAP9 ALAS2 ALDH6A1 ALG13 ALMS1 ALX3 AMMECR1 ANGPTL3 ANKRD26 ANTXR1 AP3B1 APC APOC2 APPL1 AR ARHGEF18 ARL2BP ARPC1B ASAH1 ASPA ASXL2 ATIC ATP1A3 ATP5F1E ATP6V1E1 ATXN1 AURKA B2M B4GALT7 BARD1 BBS5 BCKDK BCOR BHLHA9 BLOC1S3 BLTP1 BMP4 BPTF BRPF1 BUB1B C1QB C7 CA4 CACNA1D CACNG2 CAMK2B CARD14 CASQ1 CAVIN1 CCDC40 CCL2 CCT5 CD27 CD40 CD81 CDC6 CDHR1 CDKN1B CEBPE CEP152 CEP78 CFAP298 CFAP53 CFHR5 CHCHD2 CHI3L1 CHN1 CHRNA5 CHST6 CILP CLCN2 CLDN14 CLN3 CLRN1 CNKSR2 COA5 COG5 COL13A1 COL3A1 COL5A1 COL9A2 COPB2 CORIN COX6B1 CPN1 CRADD CRIPT CRYBA1 CRYGD CSNK2A1 CTCF CTNND1 CTSK CXCL12 CYC1 CYP19A1 CYP2A6 CYP3A5 DAOA DCDC2 DDB2 DDX11 DENND5A DHCR7 DIABLO DISC1 DLEU7 DMGDH DNAAF19 DNAAF4 DNAJB2 DNAL1 DNMT3A DONSON DPY19L2 DSC2 DST DVL3 DZIP1L EDA EED EFTUD2 EIF2AK3 EIF4A3 ELN EMG1 ENPP1 EPCAM EPO ERBB3 ERCC6L2 ESCO2 ETHE1 EXPH5 F10 F8 FANCB FANCM FAT4 FBXO38 FDPS FGB FGF20 FGFR2 FKBP10 FLI1 FLVCR2 FOXC2 FOXN1 FRMD4A FTCD FUT2 FZD4 GABRA1 GAL GAMT GATA4 GBE1 GCM2 GDF3 GFAP GINS1 GJB2 GLCCI1 GLMN GM2A GNAL GNB3 GNRH1 GP6 GPHN GPR88 GRHL2 GRIN2A GRXCR1 GTF2H5 GUF1 GZF1 HADHB HBA2 HCRT HERC2 HGD HIVEP2 HLA-DRB1 HMGCL HNMT HOGA1 HOXD10 HPS6 HSD17B10 HSPB3 HTT HYCC1 ICAM1 IDUA IFNGR2 IFT57 IGF2BP2 IGSF1 IL10RB IL17RD IL2RG IMPA1 INPP5E IQCB1 IRF4 IRX5 ITGA2B ITGB4 ITPR2 JAM3 KANSL1 KCNA5 KCNH1 KCNJ5 KCNQ1 KCTD1 KDSR KIF21A KISS1 KLF11 KLHL41 KMT2C KRIT1 KRT18 KRT6C KRT86 LAMA2 LAMP2 LBR LDLR LGALS2 LHX4 LIPC LMAN1 LMO1 LOC102724197 LOXHD1 LRBA LRP6 LRTOMT LYRM4 MAD1L1 MAGEL2 MAN2B1 MAP3K8 MARVELD2 MBD5 MCC MCM6 MDM2 MED25 MEN1 MFF MGP MIPEP MKRN3 MLPH MMP1 MMP3 MOGS MPLKIP MRPL44 MS4A2 MSR1 MTAP MTO1 MUC7 MYBPC3 MYH3 MYLK MYO5B MYT1L NALCN NBEAL2 NCAPD2 NDE1 NDUFA12 NDUFAF5 NDUFS4 NECTIN1 NEK9 NFE2L2 NFU1 NKX3-2 NLRP7 NODAL NOS2 NPHP1 NPRL2 NR1H4 NRAS NSMCE3 NTNG1 NUP205 OCA2 OGT OPN1MW OSGEP OTUD6B P3H2 PAFAH1B1 PARK7 PAX6 PCCA PCNT PDE3A PDE8B PDZD7 PEX11B PEX3 PGAP2 PHEX PHKG2 PIEZO1 PIGN PIK3CA PITPNM3 PKHD1 PLAA PLCE1 PLEKHM1 PLP1 PMVK PNPLA8 POGZ POLR1C POMP POU1F1 PPM1D PPP2R1B PRDM12 PRG4 PRKCD PRKRA PROM1 PRPF8 PRSS56 PSMA6 PTCH1 PTGIS PTPN22 PTRH2 PYCR1 RAB11B RAB3GAP2 RAD51D RAPSN RAX RBM15 RCBTB1 REEP2 RETN RGR RHO RLBP1 RNASEL RNF212 ROGDI RP9 RPL15 RPS17 RPS6KA3 RSPH9 RTN4R RYR2 SAMD9L SBDS SCN10A SCN4A SCO1 SDHAF1 SEC24D SEMA7A SERPINB6 SERPING1 SF3B1 SGCB SH2D1A SHOC2 SIL1 SKI SKIC3 SLC12A6 SLC17A8 SLC1A3 SLC24A4 SLC25A22 SLC26A1 SLC2A1 SLC33A1 SLC35D1 SLC39A8 SLC4A11 SLC5A7 SLC6A4 SLC9A3 SLITRK1 SMAD9 SMC1A SMOC1 SNCA SNX10 SORT1 SOX2 SPAST SPG21 SPRY2 SPTLC2 SRPX2 STAC3 STAT4 STOX1 STX11 SUGCT SYCE1 SYNJ1 TACR3 TAF6 TAPT1 TBC1D23 TBL1XR1 TBX22 TCF12 TCN2 TDP1 TEK TEX14 TFR2 TGFBR1 THAP1 TIA1 TJP2 TLR5 TMEM126A TMEM231 TMEM98 TNF TNFRSF4 TNNT1 TOR1AIP1 TPK1 TPRN TRAPPC2 TRIM2 TRIP11 TRMU TRPM7 TSEN34 TSPAN7 TUB TUBB2B TUBGCP6 TXNL4A UBA5 UBR1 UGT1A1 UNC93B1 UQCRQ UVSSA VAX1 VHL VPS13B VRK1 WAS WDR26 WDR72 WNK1 WNT7A XIAP XRCC1 YARS2 ZBTB20 ZEB2 ZIC1 ZNF148 ZNF687
Column: 12920_2020_726_MOESM2_ESM.docx-0-AAGAB
Caption: peripheral blood by using QIAamp DNA Mini Kit (QIAGEN). DNA was quantified with Nanodrop **2**  Additional file 2: Supplemental Data Table S2. Gene list of Medical exome sequencing

Genes (492): ABCA7 ABCC6 ABCG8 ACADM ACE ACP5 ACTB ACVR1 ADA ADAMTS17 ADCY10 ADGRG2 ADRA2B AFF4 AGPAT2 AHCY AIP AKR1C2 ALB ALDH7A1 ALG14 ALOX12B ALX4 AMN ANGPTL4 ANKS6 ANTXR2 AP3B2 APC2 APOC3 APRT ARCN1 ARHGEF2 ARL6 ARR3 ASB10 ASPG ASXL3 ATL1 ATP1B1 ATP6AP1 ATP7A ATXN10 AURKAIP1 B3GALNT1 B4GAT1 BAX BBS7 BCL10 BCR BHLHE41 BLOC1S6 BMPER BPNT2 BRAF BRWD3 C1QBP C2CD3 C8A CA5A CACNA1F CAD CAMTA1 CARD9 CASQ2 CBFB CCDC50 CCL3 CD151 CD2AP CD40LG CD82 CDC73 CDK10 CDKN1C CEL CEP164 CEP83 CFAP69 CFI CHD1 CHIC2 CHRNB1 CHST8 CISD2 CLCN4 CLDN16 CLN5 CLTC CNNM2 COA6 COG6 COL17A1 COL4A1 COL5A2 COL9A3 COQ2 CORO1A COX7B CPOX CRAT CRLF1 CRYBA2 CRYGS CSPP1 CTDP1 CTNS CUBN CXCR1 CYCS CYP1B1 CYP2B6 CYP4F22 DARS1 DCHS1 DDC DDX3X DEPDC5 DHDDS DIAPH1 DLG3 DMP1 DNAAF5 DNAJB6 DNAL4 DNMT3B DPAGT1 DPYD DSC3 DSTYK DYM DYNC2I2 EARS2 EDAR EEF1A2 EGF EIF2AK4 EIF4E ELOVL4 EML1 ENTPD1 EPG5 EPOR ERBB4 ERCC8 ESPN ETV6 EXT1 F11 F9 FAM161A FANCC FAR1 FBLN1 FBXO7 FDXR FGD1 FGF23 FGFR3 FKBP14 FLNA FMN2 FOXD3 FOXP1 FRMD7 FTH1 FUT6 FZD6 GABRA2 GALC GAN GATA5 GCDH GCNT2 GDF5 GFER GH1 GIPC3 GJB3 GLDC GLRA1 GMNN GNAO1 GNB4 GNRHR GP9 GPHRB GPI GRHL3 GRIN2B GRXCR2 GTPBP2 GUSB HAGH HBB HDAC6 HES7 HGF HJV HLA-G HMGCS2 HNRNPA1 HOMER2 HOXD13 HPD HPSE2 HSD17B3 HSPB8 HUWE1 ICAM4 IER3IP1 IFNL3 IFT74 IGF2R IGSF3 IL11RA IL1B IL31RA INPP5K IQCE IRF5 ISCA1 ITGA3 ITGB6 ITPR3 JPH1 KARS1 KCNB1 KCNH2 KCNJ6 KCNQ2 KCTD17 KEL KIDINS220 KIF22 KISS1R KLF6 KLHL7 KMT2D KRT1 KRT2 KRT71 KRT9 LAMA3 LAMTOR2 LCA5 LDLRAP1 LGI1 LIAS LIPE LMAN2L LMO2 LOXL1 LRIG2 LRP8 LSS LYRM7 MAD2L2 MAGI2 MANBA MAPK8IP1 MASP1 MBL2 MCCC1 MCM8 MECOM MEF2A MEOX1 MFHAS1 MKS1 MLYCD MMP13 MMP9 MORC2 MPO MRPS16 MSH2 MSRB1 MTFMT MTOR MUSK MYC MYH6 MYLK2 MYO6 NAA10 NANOS1 NBN NCAPD3 NCOR2 NDN NDUFA13 NDUFAF6 NDUFS6 NECTIN4 NEU1 NFIA NGF NHERF1 NIN NKX6-2 NME1 NOG NOS3 NPHP3 NPRL3 NR2E3 NRG1 NSMF NTRK1 NUP214 OCLN ODAD1 OLR1 OPN1SW OSMR OTULIN P4HA2 PAH PARN PAX7 PCCB PCSK1 PDE4D PDGFB PDK3 PEX12 PEX5 PGAP3 PHF6 PHOX2A PIEZO2 PIGO PIK3CD PITX1 PKLR PLAG1 PLCG2 PLG PLPP6 PNKD PNPO POLA1 POLR1D POMT1 POPDC1 POU3F4 PPM1K PPP2R2B PRDM16 PRICKLE1 PRKCG PRLR PROP1 PRPH PRUNE1 PSMB4 PTCH2 PTH PTPRC PTS PYCR2 RAB18 RAB7A RAD54B RARA RAX2 RBM20 RD3 RELB RETREG1 RGS5 RHOBTB2 RLIM RNASET2 RNF213 ROM1 RPE65 RPL21 RPS19 RPS7 RSPO1 RTTN S1PR2 SAMHD1 SBF1 SCN11A SCN4B SCO2 SDHAF2 SEC61A1 SEPSECS SERPINB7 SERPINH1 SF3B4 SGCD SH3BP2 SHOX SIM1 SKIC2 SLC13A5 SLC17A9 SLC1A4 SLC24A5 SLC25A24 SLC26A2 SLC2A10 SLC34A1 SLC36A2 SLC3A1 SLC4A4 SLC6A1 SLC6A5 SLITRK6 SMARCA2 SMC3 SMOC2 SNCB SNX14 SOS1 SOX3 SPATA16 SPG7 SPRY4 SQSTM1 SRY STAG1 STAT5B STRA6 STX16 SULT2B1 SYCP3 SYP TACSTD2 TAL1 TARDBP TBC1D24 TBP TBX3 TCF3 TCOF1 TDP2 TELO2 TEX15 TFRC TGFBR2 THBD TICAM1 TK2 TM4SF20 TMEM126B TMEM237 TMIE TNFAIP3 TNFSF11 TNNT2 TP53 TPM1 TRAPPC6B TRIM32 TRIP12 TRNT1 TRPS1 TSEN54 TSPEAR TTC7A TUBA1A TUBB3 TUFM TXNRD2 UBB UBTF UGT2B17 UNG UROC1 USH2A VAC14 VCAM1 VIM VPS13C VSX1 WASHC4 WDR73 WNK4 WRAP53 XRCC2 YME1L1 ZBTB24 ZFHX2 ZIC2 ZNF335 ZNF711
Column: 12920_2020_726_MOESM2_ESM.docx-0-AARS
Caption: peripheral blood by using QIAamp DNA Mini Kit (QIAGEN). DNA was quantified with Nanodrop **2**  Additional file 2: Supplemental Data Table S2. Gene list of Medical exome sequencing

Genes (498): ABCB1 ABCC8 ABHD12 ACADS ACER3 ACP6 ACTC1 ACVR2B ADA2 ADAMTS18 ADCY3 ADGRG6 ADRB1 AFG2A AFG3L2 AGPS AHDC1 AIPL1 AKR1C4 ALDH18A1 ALDOA ALG2 ALOX5 AMACR AMPD1 ANK1 ANLN ANXA11 AP3D1 APCDD1 APOE APTX ARFGEF2 ARHGEF6 ARL6IP1 ARSA ASCC1 ASPH ATAD1 ATL3 ATP2A1 ATP6AP2 ATP7B ATXN2 AURKC B3GALNT2 B9D1 BBIP1 BBS9 BCL11A BCS1L BICC1 BLVRA BMPR1A BRAT1 BSCL2 C12orf57 C1QC C8B CA8 CACNA1G CALCR CANT1 CARS2 CASR CBL CCL3L1 CD164 CD320 CD44 CD8A CDCA7 CDK13 CDKN2A CENPE CEP19 CERKL CFB CFL2 CHD1L CHIT1 CHRDL1 CHRNB2 CHSY1 CILK1 CISH CLCN5 CLDN19 CLN6 CMPK1 CNNM4 COA7 COG7 COL18A1 COL4A2 COL6A1 COLEC10 COQ4 COX10 COX8A CPS1 CRB1 CRNN CRYBA4 CRYM CSRP3 CTH CTPS1 CUL3 CXCR4 CYFIP2 CYP21A2 CYP2C19 CYP4V2 DARS2 DCLRE1C DDHD1 DDX41 DES DHFR DIAPH2 DKC1 DLL3 DMPK DNAH1 DNAJC12 DNASE1 DOCK2 DPF2 DPYS DRC2 DSE DTNA DYNC1H1 DYNLT2B EBF3 EDARADD EEF2 EGFR EIF2B1 EIF4G1 ELOVL5 EMP2 EOGT EPHA2 EPRS1 ERCC1 ERF ESR1 EVC EXT2 F12 FA2H FAM20A FANCD2 FARS2 FBLN5 FCGR1A FECH FGD4 FGF3 FGG FKBP5 FLNB FMO3 FOXE1 FOXP2 FRMPD4 FTL FUT8 G6PC1 GABRB1 GALE GANAB GATA6 GCGR GCSH GDF6 GFI1 GHR GIPR GJB4 GLDN GLRB GMPPA GNAQ GNB5 GNS GPAA1 GPIHBP1 GPSM2 GRHPR GRIN2D GSC GTPBP3 GYG1 H6PD HAL HBG1 HDAC8 HESX1 HGSNAT HK1 HLCS HMMR HNRNPA2B1 HOXA1 HP HPGD HR HSD17B4 HSPD1 HYAL1 IFIH1 IFT122 IFT80 IGFALS IHH IL12B IL1RAPL1 IL36RN IMPDH1 INPPL1 IQSEC2 IRF6 ISCA2 ITGA6 ITIH4 IVD JPH2 KAT6A KCNC1 KCNJ1 KCNK18 KCNQ3 KCTD7 KERA KIF11 KIF2A KIT KLHDC8B KLK1 KMT5B KRT10 KRT25 KRT74 KY LAMA4 LARGE1 LCAT LEMD2 LGI4 LIFR LIPH LMBR1 LMOD3 LPAR6 LRIT3 LRPAP1 LTA LYST MADD MAGI3 MAOA MAPKAPK3 MASP2 MBOAT7 MCCC2 MCM9 MECP2 MEF2C MERTK MFN2 MIB1 MLC1 MMAA MMP14 MMUT MN1 MPC1 MPV17 MRPS2 MSH3 MSRB3 MTHFD1 MTPAP MYCN MYH7 MYMK MYO7A NAA15 NANS NBPF10 NCAPH NDP NDUFA2 NDUFB11 NDUFS7 NEDD4L NEUROD1 NFIX NGLY1 NIPA1 NLGN3 NME8 NOL3 NOTCH1 NPHP4 NPS NR2F1 NRL NSUN2 NTRK2 NUP62 OCRL OPA1 OPTN OSTM1 OTX2 P4HB PAK3 PATL2 PAX8 PCARE PCDH15 PCSK9 PDE6A PDGFRA PDLIM4 PEPD PEX13 PEX6 PGK1 PHF8 PHOX2B PIGA PIGP PIK3R1 PITX2 PKP1 PLAGL1 PLCZ1 PLIN1 PLS3 PNKP PNPT1 POLD1 POLR3A POMT2 POU4F3 PPOX PPP2R5D PRDM5 PRIMPOL PRKCH PRMT7 PROS1 PRPH2 PRX PSMB8 PTCHD1 PTH1R PTPRF PUF60 PYGL RAB23 RAC1 RAD54L RARB RB1 RBM28 RDH11 RELN RFT1 RGS9 RIMS1 RMND1 RNF113A RNF216 ROR1 RPGR RPL26 RPS23 RPSA RSPO2 RUBCN SACS SAR1B SBF2 SCN1A SCN5A SCP2 SDHB SEC63 SEPTIN12 SERPINB8 SERPINI1 SFRP4 SGCE SH3GL1 SHPK SIN3A SLC10A2 SLC14A1 SLC18A2 SLC20A2 SLC25A1 SLC25A26 SLC26A3 SLC2A2 SLC34A2 SLC37A4 SLC40A1 SLC52A1 SLC6A14 SLC6A8 SLC9A6 SLURP1 SMARCA4 SMCHD1 SMPD1 SNIP1 SOBP SOS2 SOX5 SPINK1 SPTA1 SRC SSR4 STAG3 STEAP3 STRADA STX1B SUMF1 SYN1 SYT14 TAF1 TAL2 TARS2 TBC1D4 TBX1 TBX4 TCF4 TDRD7 TENM3 TF TG TGIF1 THBS2 TIMM50 TKT TMC1 TMEM127 TMEM240 TMLHE TNFRSF10B TNFSF4 TNNT3 TP53RK TPM2 TRAF3 TRAPPC9 TRIM33 TRIP13 TRPA1 TRPV3 TSFM TSPYL1 TTC8 TUBA3D TUBB4A TULP1 TYK2 UBE2A UCHL1 UMOD UPB1 UROD USP18 VAMP1 VCAN VIPAS39 VMA22 VPS33A VSX2 WASHC5 WDR35 WDR81 WNT1 WRN XK XRCC3 YWHAG ZBTB42 ZFHX3 ZIC3 ZNF365 ZNF750
Column: 12920_2020_726_MOESM2_ESM.docx-0-AARS2
Caption: peripheral blood by using QIAamp DNA Mini Kit (QIAGEN). DNA was quantified with Nanodrop **2**  Additional file 2: Supplemental Data Table S2. Gene list of Medical exome sequencing

Genes (494): ABCB11 ABCC9 ABHD5 ACADSB ACHE ACP4 ACTG1 ACVRL1 ADAM10 ADAMTS2 ADCY5 ADGRV1 ADRB2 AFP AGRN AHI1 AIRE AKR1D1 ALDH1A3 ALDOB ALG3 ALOX5AP AMBN AMPD2 ANK2 ANO10 ANXA5 AP4B1 APCS APOL1 AQP1 ARG1 ARHGEF9 ARSB ASCL1 ASPM ATAD3A ATM ATP2A2 ATP6V0A2 ATP8A2 ATXN3 AUTS2 B3GALT6 B9D2 BBS1 BCAM BCL11B BEAN1 BICD2 BMPR1B BRCA1 BSG C1QTNF5 C3 CABP2 CACNA1H CALM1 CAPN1 CARTPT CAST CBS CCDC78 CCM2 CD19 CD36 CD46 CD96 CDH1 CDK4 CDON CENPF CEP290 CERS1 CFAP418 CFC1 CFP CHD2 CHKB CHRM3 CHRND CHUK CIT CLCN7 CLEC4M CLN8 CNBP CNPY3 COASY COG8 COL1A1 COL4A3 COL6A2 COLEC11 COQ6 COX14 CP CPT1A CRB2 CRTAP CRYBB1 CSF1R CST3 CTHRC1 CTRC CUL4B CYLD CYP24A1 CYP2C8 CYP7B1 DBH DCN DDHD2 DFFB DHH DIAPH3 DLAT DLL4 DMXL2 DNAH11 DNAJC19 DNASE1L3 DOCK6 DPH1 DRAM2 DSG1 DTNBP1 DYNC2H1 EBP EDC3 EFEMP1 EGLN1 EIF2B2 ELAC2 ELP1 EMX2 EP300 EPHB2 EPS8 ERCC2 ERGIC1 ESRP1 EVC2 EXTL3 F13A1 FAAH FAM20C FANCE FARSB FBN1 FCGR2A FERMT1 FGF10 FGF5 FH FKRP FLNC FMO5 FOXE3 FOXP3 FRRS1L FTO FUZ G6PC3 GABRB2 GALK1 GATAD1 GCH1 GDAP1 GDF7 GFI1B GHRHR GJA1 GJB6 GLE1 GLRX5 GMPPB GNAS GNE GORAB GPC3 GPNMB GPT2 GRIA3 GRIP1 GSDME GUCA1A GYPA HAAO HAMP HBG2 HDC HEXA HIBCH HLA-A HMBS HMOX1 HNRNPDL HOXA11 HPRT1 HRAS HSD3B2 HSPG2 HYDIN ICOS IFITM3 IFT140 IFT54 IFT81 IGFBP7 IKBKB IL12RB1 IL1RN IL4R IMPDH2 INS IRAK3 IRF7 ISCU ITGA7 ITK IYD JPH3 KAT6B KCNC3 KCNJ10 KCNK3 KCNQ4 KDF1 KHDC3L KIF14 KIF4A KITLG KLHL10 KLK4 KNG1 KRT12 KRT3 KRT75 KYNU LAMB1 LARP7 LCK LEMD3 LGR4 LIG4 LIPI LMBRD1 LMX1B LPIN1 LRMDA LRPPRC LTBP2 LYZ MAF MAGT1 MAP2K1 MAPKBP1 MAT1A MBTPS2 MCEE MCOLN1 MECR MEFV MESP2 MFRP MICU1 MLF1 MMAB MMP19 MNX1 MPDU1 MPZ MRPS22 MSH5 MST1R MTHFR MTR MTRFR MUTYH MYD88 MYH8 MYO15A MYO9B NACC1 NARS2 NBPF11 NCF1 NDRG1 NDUFA9 NDUFB3 NDUFS8 NEFH NEUROG3 NFKB1 NHEJ1 NHP2 NIPAL4 NLGN4X NMNAT1 NOTCH2 NPHS1 NPSR1 NR2F2 NRXN1 NT5C2 NUBPL NUP93 ODAD2 ODAD3 ODAPH OPA3 ORAI1 OTC OVOL2 PABPN1 PALB2 PAX1 PAX9 PCDH19 PCYT1A PDE6B PDGFRB PDP1 PER2 PEX14 PEX7 PGM1 PHGDH PHYH PIGC PIGT PIK3R2 PITX3 PKP2 PLAT PLD1 PLK4 PMM2 PNLIP POC1A POLE POLR3B PON1 POU6F2 PPP1CB PPP3CA PRDM6 PRKAB2 PRKCSH PRNP PROZ PRPS1 PSAP PSMB9 PTDSS1 PTHLH PTPRJ PUM1 PYGM RAB27A RAC2 RAF1 RARS1 RB1CC1 RBM8A RDH12 REN RFWD3 RGS9BP RIGI RIN2 RNF125 RNF43 ROR2 RPGRIP1 RPL27 RPS24 RRM2B RSPO4 RUNX1 SAG SARDH SC5D SCN1B SCN8A SCYL1 SDHC SECISBP2 SEPTIN9 SERPINC1 SET SFTPA2 SGCG SH3PXD2B SHROOM4 SIPA1L3 SLC11A1 SLC16A1 SLC18A3 SLC22A12 SLC25A12 SLC25A3 SLC26A4 SLC2A9 SLC34A3 SLC38A8 SLC44A4 SLC52A2 SLC6A17 SLC6A9 SLC9A9 SLX4 SMARCAD1 SMCP SMPX SNRNP200 SOD1 SOST SOX9 SPATA7 SPINK5 SPTAN1 SRCAP SSX1 STAMBP STEEP1 STIL STRC STXBP1 SUMO1 SYN2 SYT2 TAF12 TALDO1 TAS2R16 TBC1D7 TBX15 TBX5 TCF7L2 TCTN1 TEAD1 TENM4 TFAM TGDS TGM1 THOC2 TIMM8A TLE6 TMC6 TMEM138 TMEM260 TMPRSS15 TNFRSF11A TNIK TNPO3 TP63 TPM3 TRDN TRIM36 TRIP4 TRPC3 TRPV4 TSGA10 TSR2 TTI2 TUBA4A TUBB4B TUSC3 TYMP UBE2T UCP1 UMPS UPF3B UROS USP27X VANGL1 VCL VKORC1 VPS33B VWA3B WBP2 WDR36 WEE2 WNT10A WT1 XPA XRCC4 YY1 ZC3H14 ZFHX4 ZMPSTE24 ZNF408 ZNHIT3
Column: 12920_2020_726_MOESM2_ESM.docx-0-AASS
Caption: peripheral blood by using QIAamp DNA Mini Kit (QIAGEN). DNA was quantified with Nanodrop **2**  Additional file 2: Supplemental Data Table S2. Gene list of Medical exome sequencing

Genes (490): ABCB4 ABCD1 ABL1 ACADVL ACKR1 ACR ACTG2 ACY1 ADAM17 ADAMTSL2 ADCY6 ADH1B ADRB3 AGA AGRP AHSG AK1 AKT1 ALDH2 ALG1 ALG6 ALOXE3 AMELX AMPD3 ANK3 ANO3 AP1S1 AP4E1 APOA1 APOL2 AQP2 ARHGAP26 ARID1A ARMC5 ARSL ASH1L ASPN ATCAY ATN1 ATP2B2 ATP6V0A4 ATP8B1 ATXN7 AVP B3GAT3 BAAT BBS10 BCAP31 BCL3 BEST1 BIN1 BMPR2 BRCA2 BSND C1R C4A C9 CABP4 CACNA1S CALM2 CAPN10 CASK CAT CBX2 CCDC174 CCDC8 CCND1 CCNQ CD207 CD3D CD55 CDAN1 CDH11 CDIN1 CDK5 CDSN CEP41 CERS3 CERT1 CFD CFTR CHD4 CHM CHRNA1 CHRNE CIB2 CITED2 CLCNKA CLEC7A CLP1 CNGA1 CNTN1 COCH COL10A1 COL1A2 COL6A3 COLQ COQ7 COX15 CPA6 CPAP CPT1C CRBN CRX CRYBB2 CSF2RA CSTA CTLA4 CTSA CUL7 CYB5A CYP11A1 CYP26B1 CYP2C9 D2HGDH DBT DCPS DDIT3 DDX59 DGAT1 DHODH DICER1 DLC1 DLX3 DNA2 DNAAF11 DNAH5 DNAJC21 DNM1 DOCK7 DPM1 DRC1 DRC4 DSG2 DUOX2 DYNC2LI1 ECE1 EDN1 EFEMP2 EGR2 EIF2B3 ELANE ELP2 ENAM EPAS1 EPHB4 EPS8L2 ERCC3 ERLIN1 ESRRB EWSR1 EYA1 F13B FADD FANCF FAS FBN2 FCGR2B FERMT3 FGF12 FGF8 FHL1 FKTN FLRT3 FMR1 FOXF1 FOXRED1 FRZB FTSJ1 FXN G6PD GABRB3 GALNS GATAD2B GCK GDF1 GDF9 GFM1 GHRL GJA3 GJC2 GLI2 GLUD1 GNA11 GNMT GOSR2 GPC6 GPR101 GPX1 GRIA4 GRK1 GSN GUCA1B GYPB HABP2 HARS1 HCCS HECW2 HEXB HIKESHI HLA-B HMCN1 HMX1 HNRNPH2 HOXA13 HPS1 HRG HSD3B7 HTR1A HYLS1 IDH1 IFITM5 IFT172 IGBP1 IKBKG IL13 IL21 IL6 IMPG1 INSL3 IRAK4 IRF8 ISG15 ITGA8 ITM2B JAG1 JUP KATNB1 KCND3 KCNJ11 KCNK9 KCNQ5 KDM1A KHK KIF1A KIF5A KIZ KLHL15 KLKB1 KNL1 KRT13 KRT4 KRT8 L1CAM LAMB2 LARS1 LCT LEP LHB LIM2 LIPN LMF1 LPIN2 LRP1 LTBP3 LZTFL1 MAFA MAK MAP2K2 MAPRE2 MATN3 MC1R MCFD2 MCPH1 MED12 MEGF10 MET MFSD2A MID1 MLH1 MMACHC MMP2 MOCOS MPDZ MRAP MRPS34 MSH6 MSTN MTM1 MTRR MVD MYF6 MYH9 MYO18B MYOC NADK2 NAT2 NBPF12 NCF2 NDST1 NDUFAF1 NDUFB9 NDUFV1 NEFL NEXMIF NFKB2 NHLRC1 NIPBL NLRC4 NNMT NOP10 NOTCH3 NPHS2 NQO1 NR3C1 NSD1 NT5C3A NUDT15 NUS1 ODC1 OPCML ORC1 OTOA OXCT1 PACS1 PALLD PAX2 PBX1 PCK1 PDCD1 PDE6C PDGFRL PDSS1 PER3 PEX16 PFKM PGM3 PHIP PHYKPL PIGG PIGV PIK3R5 PJVK PLA2G2A PLAU PLD3 PLN PMP22 PNP POC1B POLG POMC POP1 PPA2 PPP1R15B PPT1 PRDM8 PRKACA PRKD1 PROC PRPF3 PRRT2 PSAT1 PSMC3IP PTEN PTPN1 PTPRO PURA PYROXD1 RAB28 RAD21 RAG1 RARS2 RBBP8 RBMX RDH5 REPS1 RFX5 RHAG RIPK4 RNASEH1 RNF135 RNF6 RORC RPGRIP1L RPL35A RPS26 RS1 RSPRY1 RUNX2 SALL1 SCARB1 SCN2A SCN9A SDHD SELENON SERAC1 SERPIND1 SETBP1 SFTPB SGO1 SH3TC2 SI SIX1 SLC11A2 SLC16A12 SLC19A2 SLC25A13 SLC25A32 SLC26A5 SLC30A10 SLC35A1 SLC39A13 SLC45A1 SLC52A3 SLC67A1 SLC6A19 SLC7A14 SLCO1B1 SMAD3 SMARCAL1 SMG9 SMS SNRPB SOD2 SOX10 SP110 SPECC1L SPINT2 SPTB SRD5A2 SSX2 STAR STIM1 STS STXBP2 SUMO4 SYNE1 SZT2 TAF13 TANGO2 TAS2R38 TBCD TBX18 TBX6 TCHH TCTN2 TECPR2 TFAP2A TGFB1 TGM3 THOC6 TIMMDC1 TLL1 TMC8 TMEM165 TMEM38B TMPRSS3 TNFRSF11B TNNC1 TNXB TP73 TPMT TRAF3IP2 TREH TRIM37 TRIT1 TRPC6 TSC1 TSHB TTBK2 TTLL5 TUBA8 TUBB6 TWIST1 TYR UBE3A UCP2 UNC119 UQCC2 USB1 USP48 VANGL2 VCP VLDLR VPS35 VWF WDFY3 WDR45 WFS1 WNT10B WWC1 XPC XYLT1 YY1AP1 ZC4H2 ZFP57 ZMYND10 ZNF423 ZP1
Column: 12920_2020_726_MOESM2_ESM.docx-0-ABAT
Caption: peripheral blood by using QIAamp DNA Mini Kit (QIAGEN). DNA was quantified with Nanodrop **2**  Additional file 2: Supplemental Data Table S2. Gene list of Medical exome sequencing

Genes (5): AP4M1 CC2D1A COX15 SLC9A6 SOX3
Column: 12920_2020_726_MOESM1_ESM.docx-0-Gene
Caption: 6 novel pathogenic or likely pathogenic single-nucleotide variations in 5/8 ID patients, which included HPRT**1**  Additional file 1: Supplemental Data Table S1. Variants of uncertain significance identified by medical exome sequencing

Paper: PMC7236547
